Paper: PMC7570661
Source: Rummagene, which extracts columns of genes from supplementary tables. Genes are given as human symbols even where the study used another organism, and not in the table's order.

Column: molecules-25-04141.nxml--Gene_Symbol
Caption: of monad/WDR92, USP28, STBD1, CYB5B, and HSPE1 in CCF was confirmed (Figure 3 and **Table 3**)  Validation of protein expression as predicted by high-throughput analysis (see Table 1 and Table 2 for fold changes) in CCF by immunohistochemical analysis. Arrows indicate higher (↑), lower (↓), and unchanged (←→) expression in CCF compared to unaltered liver tissue. Numbers in the immunohistochemistry column denote the number of individual patient samples analyzedProteinCYB5BHSPE1monad/WDR92RAB12RAB35STBD1USP28
Genes (10): CALML3, CNBD1, COXFA4L3, DNAAF10, FHOD3, GALNT6, GPR174, POU2AF1, USP28, ZNF880

Column: molecules-25-04141.nxml--Unnamed_0
Genes (6): CYB5B, HSPE1, RAB12, RAB35, STBD1, USP28
